Gene lists read by software from the paper's tables and supplementary files (Rummagene). Names were converted to human gene symbols, whatever the organism studied; row order is not kept.

Genes (5): SP2 SP3 SP1 SP4 SP5
Column: v1.xml-TABLE_1-Sample; v2.xml-TABLE_1-Sample

Genes (9): SP1 SP2 SP4 SP8 SP7 SP3 SP5 SP9 SP6
Column: ADVS-9999-e77157-s002.docx-2-specimen; ADVS-13-e77157-s003.docx-2-specimen

Paper: PMC13472106
